Paper: PMC12081494
Gene lists read by software from the paper's tables and supplementary files (Rummagene). Names were converted to human gene symbols, whatever the organism studied; row order is not kept.

Column: 11912_2025_Article_1669.nxml-Table_1-Mutation
Genes (8): PALB2, BRCA1, ATM, BRIP1, BRCA2, RAD51D, RAD51C, BARD1
